Source: Rummagene, which extracts columns of genes from supplementary tables. Genes are given as human symbols even where the study used another organism, and not in the table's order.

Genes (5): ACKR1, FUT1, GYPB, KEL, RHAG
Column: EMMM-10-e8454-s002.docx-0-Gene; EMMM-10-e8454-s003.docx-0-Gene_Target
Caption: Biallelic mutations in each of the genes targeted were confirmed and are listed in **Table EV1**  Table EV1  Click here for additional data file

Genes (626): AAK1, AARS1, ABCB10, ABCB6, ABCC4, ABCC5, ABCE1, ACAP2, ACAT1, ACLY, ACSL3, ACSL4, ACTB, ACTBL2, ACTC1, ACTR1A, ACTR1B, ACTR2, ACTR3, ADD2, ADD3, AFDN, AFG3L2, AIDA, AK1, AK2, AKR1A1, ALAS2, ALDH16A1, ALDOC, ANKFY1, ANKRD13A, ANXA11, ANXA5, ANXA6, AP1B1, AP1G1, AP1M1, AP2A1, AP2A2, AP2B1, AP2M1, AP2S1, AP3B1, AP3D1, APEH, APOB, ARCN1, ARF3, ARF4, ARF5, ARF6, ARFGAP1, ARFGAP2, ARFIP1, ARHGAP1, ARHGAP18, ARHGDIA, ARHGDIB, ARHGEF7, ARL8B, ARPC1A, ARPC1B, ARPC2, ARPC3, ARPC4-TTLL3, ARPC5, ARPC5L, ASAP1, ATG16L1, ATG5, ATIC, ATL3, ATP11B, ATP1A1, ATP1B2, ATP1B3, ATP2A2, ATP2B4, ATP5F1A, ATP5F1C, ATP5F1D, ATP5F1E, ATP5ME, ATP5MG, ATP5PD, ATP5PF, ATP6V0A1, ATP6V0D1, ATP6V1A, ATP6V1B2, ATP6V1C1, ATP6V1D, ATP6V1E1, ATP6V1F, ATP6V1G1, ATP6V1H, BCAM, BCAP31, BLVRB, BNIP1, BORCS5, BORCS6, BROX, BSG, BZW2, C3, CA2, CALU, CAP1, CAPN1, CAPNS1, CAPZA1, CAPZA2, CAPZB, CAST, CAT, CCDC124, CCDC6, CCDC91, CCT3, CCT5, CCT6A, CCT8, CCZ1B, CD2AP, CD44, CD47, CD58, CD82, CDC42, CERT1, CFL1, CHCHD3, CHMP2A, CHMP3, CISD2, CLCN3, CLCN7, CLTA, CLTB, CLTC, CNNM3, CNP, COASY, COLGALT1, COPA, COPB1, COPB2, COPG1, CORO1C, COX5A, COX5B, COX7C, COXFA4, CP, CPOX, CPPED1, CRLF3, CSK, CSNK1A1, CTPS1, CTSA, CTSD, CTTN, CUTA, CYB5A, CYB5B, CYB5R3, CYBRD1, CYRIB, DAAM1, DARS1, DBNL, DCTN2, DCTN3, DCTN5, DCTN6, DDOST, DDRGK1, DDX19B, DHRS7B, DMTN, DNAJA2, DNAJA4, DNAJB11, DNAJC11, DNAJC13, DNAJC5, DNM1L, DPP3, DPYSL2, DRG1, DRG2, DSTN, DYSF, ECH1, ECI1, EEA1, EFHD2, EHBP1L1, EHD1, EIF2B1, EIF3D, EIF3F, EIF3H, EIF3L, EML2, ENDOD1, ENO2, ENO3, EPB41, EPB41L3, EPB42, EPHX1, EPRS1, ERMAP, ERP29, ERP44, ESYT1, ESYT2, EXOC1, EXOC2, EXOC3, EXOC4, EXOC8, EZR, F11R, FABP5, FAM234A, FARSB, FASN, FCHO2, FDXR, FECH, FERMT3, FIS1, FLAD1, FLNB, FLOT1, FNTA, FOCAD, FSCN1, FTL, GABARAPL2, GAK, GALK1, GAPVD1, GART, GCA, GDI2, GGA3, GNA11, GNAS, GNB1, GNB2, GNB4, GNG2, GNG5, GOLGA7, GORASP2, GOT2, GPD1L, GPHN, GPI, GTPBP1, GUSB, GYG1, GYPA, GYPC, GYS1, HACD3, HADHA, HADHB, HBA1, HBA2, HCCS, HEXA, HEXB, HGS, HK1, HLA-A, HPCAL1, HSD17B10, HSD17B12, HSPD1, HSPE1, HYOU1, ICAM4, IDH2, IMMT, INPP5D, ITGB1, ITSN1, KIF13B, KIF5B, KIF5C, KLC3, KPNB1, KRAS, KRT17, LAMP1, LAMP2, LAMTOR1, LAMTOR2, LAMTOR3, LAMTOR5, LANCL1, LANCL3, LARP1, LASP1, LCP1, LDHB, LETM1, LIMA1, LIMS1, LIPE, LMAN1, LMAN2, LRRC57, LRSAM1, LSS, M6PR, MAP2K3, MAPRE1, MARK3, MCTS1, METAP2, MGST3, MICALL2, MIEN1, MINK1, MLEC, MPP1, MT-CO2, MTHFD1, MYL6, MYO18A, NAE1, NAPA, NAPB, NAPG, NCEH1, NDUFB10, NECAP2, NEDD4L, NMT1, NNT, NPC1, NPTN, NRAS, NRBP1, NSDHL, NSF, NUCB2, NUDCD2, NUP153, NUP54, OGDH, OSBP2, P4HB, PACSIN2, PAFAH1B2, PAFAH1B3, PAICS, PARVB, PCLO, PCYT2, PDCD10, PDCD6IP, PDIA6, PDLIM1, PDLIM5, PDXP, PEF1, PFKL, PFKM, PGK1, PGRMC2, PHKB, PI4K2A, PIEZO1, PIK3AP1, PITPNB, PLD1, PLEC, PLEKHF2, PLGRKT, PLIN3, PLOD3, PLS1, PLSCR4, PPM1B, PPOX, PPP1R21, PPP2R1B, PPP6C, PPP6R1, PRAF2, PRKAR1A, PRKAR1B, PRKCA, PSAP, PSMD12, PSMD2, PSMF1, PTRH2, PYGB, RAB10, RAB11B, RAB14, RAB18, RAB1A, RAB1B, RAB21, RAB23, RAB2B, RAB35, RAB3GAP1, RAB3GAP2, RAB4B, RAB5A, RAB5B, RAB5C, RAB6A, RAB6B, RAB7A, RAB8A, RAB8B, RAB9A, RABEP1, RABGAP1, RABGGTA, RABGGTB, RAC2, RALA, RAP1A, RAP1B, RAP1GAP, RAP2A, RAP2B, RAPGEF2, RDX, REEP5, REPS1, RHD, RHOG, RIC8A, RILP, RNF213, RNPEP, ROCK1, RP2, RPN1, RPTOR, RRAS2, RTN3, RTN4, RUFY1, SACM1L, SAMM50, SCAMP2, SCAMP3, SCFD1, SEC22B, SEC23B, SEC23IP, SEC31A, SEC62, SEPTIN7, SEPTIN8, SERINC1, SERPINH1, SFXN1, SH3GL1, SH3GLB1, SLC14A1, SLC16A1, SLC1A5, SLC25A20, SLC25A21, SLC25A3, SLC29A1, SLC2A4, SLC30A1, SLC35A4, SLC40A1, SLC43A1, SLC43A2, SLC4A1, SLC4A2, SLC7A5, SNAP23, SNAPIN, SNX1, SNX15, SNX2, SNX22, SNX3, SNX5, SNX8, SNX9, SOD2, SORD, SPART, SPCS2, SPN, SPTA1, SPTAN1, SPTB, SQOR, SRI, SSR1, STAM, STK10, STMN1, STOM, STOML2, STX12, STX18, STX2, STX4, STX7, STXBP2, STXBP3, SUCLG1, SVIP, TAOK3, TARS1, TBC1D10B, TBC1D13, TBC1D24, TBCA, TBCB, TBCE, TBCEL, TCP1, TF, TFRC, TGM2, TIMM44, TIMM9, TJP2, TLN1, TLN2, TM9SF3, TMCC2, TMED10, TMED2, TMED4, TMED7, TMEM109, TMEM245, TMEM63B, TMEM9B, TMOD1, TMSB10, TMT1A, TNS1, TNXB, TOM1, TOMM40, TPM1, TPM3, TPM4, TPRG1L, TRAP1, TRAPPC10, TRAPPC3, TRAPPC6B, TRIP10, TRPV2, TTC1, TUBA1B, TUFM, TVP23C, TWF1, TWF2, UBAC1, UBQLN1, UBR4, UCHL1, UFL1, UQCRB, UQCRC1, UQCRC2, UQCRFS1, UQCRH, UQCRQ, USE1, USO1, USP14, USP19, USP9X, VAC14, VAMP3, VAMP7, VAPB, VASP, VAT1, VCL, VIM, VPS11, VPS13C, VPS18, VPS26A, VPS28, VPS29, VPS33A, VPS35, VPS37C, VTA1, VTI1A, WDR1, WDR13, WDR44, WIPI1, WIPI2, WNK1, XK, YBX1, YIPF6, YKT6, YWHAG, YWHAH, YWHAQ
Column: EMMM-10-e8454-s004.xlsx-Membrane_Cytoskeletal_Proteins-Gene_ID
Caption: the 5× KO and control reticulocytes can be viewed in Fig EV4 and the **Dataset EV1**  Dataset EV1  Click here for additional data file

Genes (29): ACTB, ADD1, ADD2, ANK1, BCAM, BSG, CA1, CD44, CD47, CD55, CD59, DMTN, EPB41, EPB42, FLOT2, GYPA, GYPC, HBB, ICAM4, MPP1, RHD, SLC14A1, SLC2A1, SLC4A1, SPTA1, SPTB, STOM, TMOD1, XK
Column: EMMM-10-e8454.nxml--Gene_ID
Caption: (TMT) labelled reticulocyte samples. Anticipated reductions in the Rh complex proteins CD47 and ICAM‐4 (**3**)  Quantitative proteomic analysis of functionally relevant red blood cell proteinsSPTA1SPTBANK1ADD1ADD2EPB41EPB42MPP1DMTNTMOD1ACTBSLC4A1GYPAGYPCSTOMFLOT2SLC2A1HBBCA1CD55CD59BSGSLC14A1BCAMXKCD47CD44ICAM4RHD

Paper: PMC5991592
